Paper: PMC11551212
Source: Rummagene, which extracts columns of genes from supplementary tables. Genes are given as human symbols even where the study used another organism, and not in the table's order.

Column: 41598_2024_78181_MOESM4_ESM.xlsx-Diff_genes-Table_S3_Differential_expressed_genes_in_AD
Genes (312): ACOT7, ACTL6B, ACVR1C, ADARB1, ADD2, AFF2, ALAS1, AMPH, ANKRD36B, ANO3, ANXA1, ANXA6, AP1S1, AP2A2, AP2M1, ASAH2B, ASNS, ATP1A1, ATP1A3, ATP2B3, ATP5F1B, ATP5F1C, ATP5PO, ATP6V0D1, ATP6V1B2, ATP6V1E1, ATP6V1G2, ATP8A2, ATR, BBS7, BDNF, BEX5, BSCL2, BSN, C1orf216, C2orf80, CA10, CACNA2D3, CACNG3, CADPS, CALB1, CALD1, CALM1, CALM2, CALM3, CALY, CAMK2B, CAPS, CASD1, CCK, CDH12, CDK5, CDK7, CFAP126, CHGB, CHRM1, CHRNA1, CKMT1A, CKMT1B, CMAS, COPG1, COPS3, COPS4, CP, CPLX1, CPNE4, CPNE6, CRYM, CTXN3, CXCR4, CYP26B1, DCTN1, DGUOK, DHCR24, DLD, DMXL2, DNAJA2, DRP2, ECM2, EEF1A2, EEIG2, EGFR, EHD3, ELAVL4, ELOVL4, ENO2, EPB41L3, EPDR1, ERC2, ERICH3, FABP3, FAM216A, FAR2, FAXC, FGF12, FGF13, FHL2, FKBP1A, FOXC1, FRYL, FXR1, GABBR2, GABRA2, GABRA5, GABRG2, GAD1, GALNT17, GALNT18, GAP43, GFOD1, GLRB, GLS, GMDS, GNG3, GOLIM4, GOT1, GPI, GPR158, GPR83, GPRASP1, GRIA1, GRM1, GUCY1B1, HCCS, HIPK2, HIVEP2, HMGCR, HMOX2, HSPA12A, INA, INPP4A, INPP5F, JPT1, KCNG3, KCNQ2, KCNQ5, KIFAP3, KLC1, KTN1, LAMP5, LDB2, LONRF2, LRRTM1, LTF, MAL2, MAP2K1, MAP3K9, MAP7D2, MDH1, MDH2, ME3, MEST, MICAL2, MKKS, MLLT11, MOAP1, MPPED2, MRAP2, MRPL15, MRPS23, MTMR4, MTX2, MYT1L, NAP1L2, NAP1L5, NAPA, NBEA, NDRG4, NECAP1, NEFL, NEFM, NELL2, NETO1, NETO2, NEUROD6, NME1, NPTX1, NPTX2, NPTXR, NPY2R, NRGN, NRIP3, NRN1, NRXN3, NSG1, NSG2, NT5DC3, NWD2, NXPH1, OLFM3, OXCT1, PCDH8, PCSK1, PDYN, PGAP4, PHYHIP, PITHD1, PKIB, PLD3, PLK2, PLPPR5, PMP2, PNMA8A, POP4, PPFIA4, PPM1E, PRKCB, PSMB3, PSMB4, PSMB7, PSMD8, PSMG1, PTH2R, PTPN3, PTPN5, PTPRR, PTPRT, PVALB, PWWP3B, RAB3B, RAB3C, RBP4, RGS7, RIMBP2, RIT2, RNF175, RNPC3, RPH3A, RSPO2, RTF1, RTN3, RUFY3, RUNDC1, SCAMP5, SCG2, SCG5, SCN3B, SERPINF1, SERPINI1, SERTM1, SEZ6L2, SGIP1, SGPP2, SH3GL2, SLC17A6, SLC1A6, SLC25A23, SLC39A10, SLC5A3, SLC7A14, SLC8A1, SLC9A6, SLITRK3, SMIM43, SNAP91, SNCA, SNCB, SNX10, SPHKAP, SST, STMN2, STMN4, STS, SULT4A1, SUSD4, SV2B, SVOP, SYN2, SYNPR, SYT1, SYT4, SYT5, TAC1, TAFA1, TAFA2, TAGLN3, TBC1D30, TBC1D7, TBC1D9, TGFBR3, THOC3, TMEM178A, TMEM183A, TMEM35A, TMEM47, TOB2, TOMM20, TOMM34, TRAPPC6B, TRHDE, TTC19, TUBA4A, TUBB, TXNIP, UBE2T, UBLCP1, UNC13C, UQCRC2, VDAC1, VSNL1, WDR7, WWTR1, XK, YWHAB, YWHAH, YWHAZ, ZCCHC12, ZDHHC23, ZFP36L1, ZFPM2, ZMAT4, ZNF385B

Column: 41598_2024_78181_MOESM6_ESM.xlsx-Diff_genes_Braak_stage-Table_S5_Differentially_expressed_genes_Braak_stage
Genes (142): ABCA1, AK7, ANKRD36, ANKRD36B, ARPP21, ATP6V1A, AZGP1, C9orf72, CALY, CAPSL, CCDC78, CCNA1, CD200, CD24, CD36, CD74, CDH13, CETN2, CFAP263, CFAP299, CHDH, CIMAP1B, CIMAP3, CLU, COL11A1, DAW1, DNM3, DOCK5, DRD1, DST, DYNLRB2, DYNLT5, EFEMP1, EGFR, EPB41L3, ETNK1, FAM110C, FAM81B, FBLN5, FXYD6, GDAP1, GLRB, GNG2, GRIN2A, GSTO1, GUF1, HIF3A, HIGD1B, HLA-DMA, HLA-DQA2, HLA-DQB1, HLA-DRB5, IL17RB, KCNIP2, KCNN3, KCNQ5, KCTD16, KIFAP3, KLRC1, KLRC2, KTN1, LAMP5, LRP4, LRRC2, LXN, MAN1A1, MAP2, MDH1, MGLL, MID1IP1, MOXD1, MRPS30, MT1E, MT1F, MT1G, MT1H, MT1M, NACC2, NECAB1, NEGR1, NFKBIA, NME5, NPY, NR2F2, OCIAD1, OSCP1, OXTR, P2RY14, PARP11, PCSK5, PDE1A, PDZD2, PENK, PITHD1, PLGLB1, PNMA8A, PRDX5, PRELP, PTPN3, PTPN5, RAPGEF4, REEP1, RGCC, RIPOR3, RSPH1, SCAF4, SCG2, SCG5, SGIP1, SH3BGRL2, SLC32A1, SLC39A10, SLC4A8, SMIM3, SNCA, SPA17, SPAG17, SPAG6, SPATA18, SPMIP6, SST, STAT4, SYNJ1, SYNPR, TAC1, TBR1, TDO2, TNFRSF21, TOB2, TRPS1, TSTD1, TUBA1C, TUBB, TUBB4A, TUSC3, UQCRC2, WDR54, YWHAH, YWHAZ, ZBBX, ZIC2, ZNF652
